Gene lists read by software from the paper's tables and supplementary files (Rummagene). Names were converted to human gene symbols, whatever the organism studied; row order is not kept.

Genes (5): FBN2, MYH3, MYH8, PIEZO2, TPM2
Column: jmir_v24i1e33348_app1.docx-2-Code
Caption: used to assess the measurements of health and behavioral outcomes can be found in **Multimedia Appendix 1**

Paper: PMC8783286
